Paper: PMC3859635
Gene lists read by software from the paper's tables and supplementary files (Rummagene). Names were converted to human gene symbols, whatever the organism studied; row order is not kept.

Column: pone.0082513.s002.xlsx-Sheet1-Unnamed_1
Caption: probabilities are reported in the full data tables for both TiO and IAP analyses (**Datasets S1**)  Identified phosphopeptides from both the TiO and IAP analyses. Phosphorylation sites of all identified phosphopeptides with their corresponding protein name and gene symbols are listed. The ratio was calculated as the log {NB10 SIC peak area ÷ NPC SIC peak area}. Values greater than 0 indicate a relative increase in phosphopeptide abundance in the NB10 cells, while values less than 0 indicate a relative increase in phosphopeptide abundance in the NPC cells. (XLSX)  Click here for additional data file
Genes (1125): PDE3A, PRRT4, GTSE1, RBM26, SDC2, PAK4, ZNF740, SLC22A17, BPTF, TOP2B, ANKRD11, CLASRP, CYFIP1, MGA, AKAP1, PPP6R3, SUGP2, DNAJC17, SETX, NOP56, SRRM1, MAP3K1, LEO1, PABPN1, CDK2, CEP55, SHROOM3, ADD1, ZFP91, RGS3, PAK2, BRD3, CTNND1, HELZ, NES, POLD3, PTGES3, PRKCB, OSBPL5, NOP58, ATP7A, LMNA, INTS1, CLASP2, GATAD2B, NUMA1, EYA1, RFX1, CRMP1, FUBP3, BAZ1A, HEPACAM, GSK3B, MADD, MTMR10, SOX3, FLNC, KHDRBS1, PHACTR1, AP2M1, EIF4G1, MYO9B, MXRA8, RAPGEF2, LRCH3, SYNPO, CNTROB, YTHDF1, TMPO, HABP4, KIF13B, TCF20, ATG16L1, PPP1R37, PACC1, RSL1D1, SAMHD1, RBM4B, MEX3A, PHYHIPL, ZNF652, GTF2I, PSMB5, MTFR1L, BRD4, FHOD1, G3BP2, TJP1, ELF4, PCF11, KDM2B, UBR4, AFDN, EP400, ZC3HAV1, PAK1, TFPT, RPL18A, FAM219A, SOD1, HNRNPA1, CDCA5, CAMSAP2, ARHGAP17, TCEA1, SSR1, BCL11A, TASOR, BRPF1, MYH10, HSPE1, ICA1, SPICE1, STK11IP, RPLP1, HDAC6, MCM4, ZFC3H1, ARHGEF11, PARN, MINDY1, CHEK1, PKP2, HNRNPA2B1, GPD2, TUBGCP3, NUP88, CEP170, AGAP1, TBC1D10B, STMN1, PCDHGC3, PGAM1, FAM110B, CNN3, TOP2A, EIF4EBP1, ZNF280D, TBX2, NR2C2, CSNK1G3, SLC9A1, PPME1, SPTBN1, COIL, TNRC6B, SOBP, KMT2B, KCTD12, SRF, SF3B2, ELAVL1, CSRP1, BASP1, ARHGAP31, MECP2, PHKB, TPR, PUF60, APC, KLC4, EBAG9, CCDC88A, ZNF148, SLC4A7, SLC1A3, KIF21A, HSPH1, PRKCD, MTSS2, RACGAP1, LARP7, RFX7, ANKRD34A, NCAPH2, MAP4K5, DENND4C, THOP1, SGPP1, TPPP, MYO18A, CSTF3, DGCR8, CDK5, SYNM, PRKAR2A, ZC3H7B, NPDC1, DOCK7, PBX2, VPS26B, ZC3HC1, PRKAB1, POM121, ATF7IP, WDR75, CD46, NUP188, PWWP2A, PAGR1, CSTF2T, SLC16A1, CAPZB, HCFC1, PHOX2A, MAP2, ANKZF1, PALLD, SSH2, PCM1, EIF3F, MPZL1, BCOR, NCKIPSD, SRRM2, MYCBP2, EVL, ASTN1, MYL12B, KIF23, MAPK1, TNS1, ZBTB20, ANP32A, PABIR2, TMCC2, ITPR1, ACIN1, MGRN1, RASA3, AIDA, MSH6, NCAM1, PROX1, SPAG9, NFIB, KLC1, APPL1, NCOA7, NCOA6, STXBP1, SRCAP, FOXK1, ABI2, DDR2, FMNL3, RPL4, PTBP1, SH2D3C, PRKACB, CLTA, ZNF318, LARP1B, SMN1, PNISR, EPB41, MCM2, DYNC1LI1, LYN, JUN, ABL2, RALGAPA1, TUBA8, ATP1A2, PRKD3, SCNM1, PLEKHO1, CENPF, RBM34, BICD2, SLTM, GSK3A, DCLK1, MTFR1, VDAC1, PCNX1, MAPK3, ENSA, MFAP1, FNBP1, MYO19, HMGA1, INF2, SCG2, FGFR1, ARFGAP2, GPSM1, EDC4, PYGB, CHAF1B, EIF3B, ABLIM1, BOD1L1, SPTBN2, AKT1S1, RNF31, DMD, FTH1, RAB31, PHACTR4, CTPS1, RSRC2, TTYH1, RAB11FIP1, PTPRA, HNRNPH1, SH3PXD2A, DTD1, GATA3, AHNAK, DDX46, FARP1, EEF1D, ABCF1, TBC1D10A, DCP1A, MAP1A, LPIN1, DOT1L, AKAP13, HDAC7, PRKRA, PDK1, NEFM, PURB, CNNM3, GPRASP2, EP300, PARD3, GLCCI1, DST, IGSF11, MATR3, TBC1D22B, VCL, TRIM3, WAC, KIRREL1, TOR1AIP1, SIRT2, ZBTB21, EML3, NUP107, PSMA3, RTKN, DPYSL2, EGFR, ACLY, TOM1L1, PDLIM4, FNTA, SLX4, H1-4, DNAH2, REPS1, KLC2, CNOT12, PIMREG, PDHA1, SEC16A, VAMP4, PAXBP1, TRIO, MAP1B, GPRIN1, MZT2B, WWP2, LARP1, HNRNPUL1, ZC3HAV1L, REEP4, SNTB2, IRF2BPL, WDR43, REXO1, GAB2, G3BP1, CAMKK1, SV2A, RBM4, PLIN5, SLC35B2, TBX3, TUBA1B, QKI, PPP1CB, PIAS1, DUT, SCAMP3, SLC25A4, WRNIP1, YBX1, MAP1S, DMXL2, SEC31A, MYEF2, ATP6V1E1, NCBP1, AKAP12, CSNK1E, HSP90B1, CARMIL2, NIBAN2, NUP155, SP2, SOX13, SRSF9, ZNF687, GRIP1, MAP2K2, SMG8, USP42, LRWD1, EPRS1, EIF4G2, IGF2R, PRPH, CUX1, CCDC167, ATXN7L3B, SBF1, L1CAM, SCFD1, NCOR1, RTN4, BAG6, GTF3C2, DYRK1A, CDK16, NEDD1, PRCC, CHD7, ZFR, PDCD4, TTC28, HBS1L, PHIP, ANKRD26, VGF, NHSL2, DLK1, KIF26B, ZC3H7A, SENP3, SUPT5H, FAM76B, HDAC2, DYNC1LI2, CCNL1, YJU2, NFIC, TRIM2, DDX51, NPM1, FRMD4A, SALL3, SSR3, ZKSCAN1, SPTAN1, CDC42EP4, LSM14A, RBBP6, SUDS3, TBC1D24, SON, RET, PSD2, SRP72, HACD3, GAB1, GAP43, TRAF3IP3, TPX2, KIF4A, LMBRD2, SLC6A1, NUP153, RPS6KC1, GABPA, THRAP3, TOMM70, TCOF1, MMS19, EEF2, SDAD1, SRSF11, HIPK1, SRSF1, RPL35A, PIK3R1, MACF1, WTAP, SLU7, PRR12, RBM25, DDI2, ARHGAP42, MREG, EHMT2, CLIP1, JUP, HDAC4, ZSWIM1, TNIK, PPAN, IWS1, TRIM25, DCP1B, CCDC86, REEP1, DDX20, TMEM131, WIZ, NKTR, KRI1, RAVER1, ATRX, BCLAF1, FAM117B, ZMYND8, CDK12, SLC25A5, SCAF1, TFEB, NUCLEOLIN, NCOA2, MARK2, TCF4, PHF3, CASZ1, CRTC3, WDR26, NISCH, BIN1, SRCIN1, PCIF1, EYA4, PNN, RB1CC1, G6PD, RB1, HNRNPK, WIPF1, SSB, SLC38A3, RANBP3, YTHDC1, LHFPL3, SH3BP5L, KDM5C, RNPS1, SCRT1, SLC38A1, FMNL2, C1orf21, LARP4, SSBP3, ZNF592, TCF3, PRRC2A, CPSF2, TMIGD2, CRTC2, ISL1, PLPP3, PHF2, HNRNPUL2, PRRC2C, RRAGC, SUPT6H, PBRM1, NOP2, ZC3H14, MCF2L, MAPRE3, SHROOM1, LIG3, MKI67, PLPPR4, DDX54, ZHX2, TGFBR2, F2R, PSMA2, WRAP53, PYGO2, RCOR2, PRPF38B, ZMYM4, EIF3G, RIMS1, PNPLA2, RPL13A, COPA, FUNDC2, PRR14L, LRP4, RC3H1, PHF12, ADAM22, EPHA7, NUFIP2, KHSRP, PAXX, SKIC2, TXNRD1, BRD1, CTNND2, FCHO2, MAP4K4, RUNDC3A, KCTD15, CBX3, HSF1, ADAM9, RBMX2, PHLDB1, AAAS, PSMF1, NLGN3, RIF1, EPHB3, ZBTB7A, SRGAP2, ARHGEF7, UBR5, FKBP15, EIF4G3, NELFE, CBARP, HNRNPM, PCBP2, ALDOC, FOXK2, CLASP1, ESF1, H4C1, BBX, TSC22D4, SYNPO2, CRTC1, MIDEAS, CHTF18, PHB1, TJP2, EIF4ENIF1, LYST, NONO, ARHGEF12, SCAF4, ADAR, MAPK14, PRR19, YTHDF3, ZNF609, APLP2, PPP4R2, POU3F3, GAPDH, HSPB1, HUWE1, MEF2D, GIGYF2, RPS17, KLF16, MLF2, BNIP3L, RUNX1T1, NUCKS1, RASAL2, CPSF4, DBN1, NKAP, PLA2G4A, CDC42EP1, TNS2, TERF2, USP8, RBM15, CALM1, BCKDHA, TRIM28, CALD1, MLLT1, DKC1, CDKN1B, CCDC6, NDUFB10, TOLLIP, RASGRF2, SAMD4B, DAXX, TK1, HDGFL2, STRN3, DYRK3, KIF26A, CAD, FGFR3, ARHGAP35, MAP3K3, CANX, NUP35, ASPSCR1, EIF4B, PLEKHO2, TAB2, CARHSP1, NDRG2, ATP2B1, EXOC1, RBM39, CNOT4, HNRNPD, KNOP1, DDR1, XRN2, TRIP10, TRERF1, CTR9, EIF5B, AHCTF1, TBC1D5, RAB12, SVIL, SETD1A, UBE2O, EGLN1, PRP4K, NCAM2, RAB8A, ELF2, SHC3, RCC1, ARHGEF17, POLH, ERCC5, SATB2, H2BC11, UBL7, PARP2, RBM15B, PGRMC1, TLE3, TAGLN2, CLVS2, DNM1, CDK1, IFI16, NOVA1, C9orf78, ZYX, SZRD1, CCDC66, NIPBL, FNBP1L, GAL, SPECC1L, SMARCC2, BRAF, NME2, PCBP1, WARS1, RBMX, SAFB, CHD8, RRAS2, SOX5, NCOA3, LUC7L2, IRS2, NRDC, HDGF, VIM, RSF1, SPC24, PI4K2A, GORASP2, MIEF1, ADNP, TANC2, TH, CD2AP, PPP1R14A, ZC3H4, GTPBP1, NOLC1, CBX1, SLC35H1, KAT7, USP6NL, CIZ1, GMPS, PCDH1, FOXO3, SYNRG, ARRB1, BICC1, NCOR2, JAK2, API5, RPLP2, RPS6KA3, TPI1, CTNNB1, RBM14, ILK, EEF1B2, MCM3AP, DYNC1I2, VDAC2, ADCY6, PI4KB, LCOR, NMT1, NSUN2, RNF20, SCRIB, IRF2BP1, FAF1, TFAP4, YRDC, PEA15, MTDH, LRRC4B, TMEM87A, NANS, ARHGEF2, UFD1, TBC1D4, HIPK3, CFL1, TBC1D15, MAF1, CCNYL1, YEATS2, CTNNA1, NOC2L, PRIMPOL, EPS15L1, ADGRL2, ZZEF1, RPS27A, TMEM119, LIMA1, CHD4, POP1, INCENP, MORC2, CIC, FER, FGD1, DOCK4, JPT1, R3HDM1, SPRY4, PDS5B, TP53BP1, WNK1, GPATCH8, LIMCH1, CCNY, GOLGA4, CASC3, POLR2M, SOX9, LRRFIP2, PPP1R12A, CCDC12, ACTR10, PATL1, RANBP9, C1orf35, LMNB2, ZC3H11A, PKN1, RRM2, MBD1, HP1BP3, MASTL, ATF2, KIF1B, SRSF3, TSSC4, EIF2S2, RAI1, AFAP1, TTC9, AMPD2, NEFL, SETD2, BRSK2, PRKAR2B, CDK13, DCX, SASH1, NCAPD2, KIF22, EPN2, ELL, ZC3H18, SYN1, TMEM59, IGF2BP1, PCDH7, PEX19, CDC27, TRIM24, AAK1, MARCKS, GPRIN3, USP10, CTDSPL2, GNAI2, SLC35A5, KIDINS220, ZMYM2, CRIP2, RIMS3, STUB1, ARID1A, ZNF638, EDC3, TBC1D25, RRP36, AKAP17A, WDR44, SPRED2, HIRIP3, RBM8A, NEDD4, CLNS1A, BCL9, STAT3, PDS5A, HTATSF1, ULK1, SH3GL1, ZNF292, EPN1, CAMK4, LCK, ANTXR1, RBM33, SEMA4C, ARF4, DSN1, TLN2, TBC1D1, GTF3C4, NUP50, TMEM100, NUP98, CHAF1A, PLEKHA6, SOX6, IRF2BP2, TUBB, MAPK8IP3, DNTTIP2, SDE2, FBXL6, ALS2, RBM28, NUP214, DDX21, MTMR6, GAPVD1, LIN9, FMN2, APP, GGT7, CTTN, ASMTL, USP11, PPP1R10, SNRNP70, PUM2, CAMSAP1, PPP1R9B, SNIP1, EIF2A, ENAH, DIDO1, LDB1, SMC4, ABI1, SYMPK, UNK, ILF3, UBE3A, MTCL1, EIF3C, PLD3, FGFR2, MYC, NAV1, ARAF, OCIAD1, BAZ2A, PTDSS2, PALM, YAP1, SMARCC1, OSBPL11, OTUD5, DUSP6, PTPN12, TP53BP2, PGM2, PLEC, CHAMP1, NELFA, LMNB1, CBX8, BAZ1B, STK10, BUD13, RAPGEF6, CHD3, BCLAF3, MAPK12, FYN, PNPLA6, KTN1, PGM2L1, MAP3K7, DLG5, SF3B1, SLC4A4, TRAP1, MLLT11, APBA2, CPEB4, MEPCE, RPL12, WASL, LRFN2, HID1, EPHA2, TRAFD1, ESYT1, SLC43A2, MARCKSL1, ADD2, FNBP4, PRPSAP2, LZTS1, MDC1, MAP7D1, ZC3H13, CBL, RPL15, KPNA2, MTA1, ZNF316, LRRFIP1, HMGCS1, PUM1, RAPH1, SERBP1, AFF4, NBN, LAMTOR1, MIA2, RANBP2, SCARF2, KIF1A, ACACA, NRGN, ZDHHC18, GIT1, SMARCA4, CDK11B, DCLK2, CSTF2, RPS6KB1, EFNB1, MTOR, SORBS3, WAPL, RAB7A, UBAP2L, PTPN11, SPEN, MEX3C, RAB11FIP2, ATP2A2, MIA3, ANTXR2, HNRNPU, PSIP1, RPS6, ROR2, BTF3, RELL1, FLNA, ZFP36L2, TMCC3, ZNF281, KIF3C, MYH9, RAP1GAP, NFATC2IP, TNPO1, DNPH1, TACC3, ATXN2L, H1-10, SGTA, ARAP2, MICAL1, SLBP, OGFR, EPB41L3, TSC2, TGOLN2, PPIL4, DDX42, RXRA, MTMR3, PIK3R2, ANKRD17, POGZ, TXLNA

Column: pone.0082513.s003.xlsx-Sheet1-Unnamed_1
Caption: in the full data tables for both TiO and IAP analyses (Datasets S1 and **S2**)  Identified protein kinase phosphopeptides in the NB10 and NPC cell lines. Phosphorylation sites of all identified protein kinase phosphopeptides with their corresponding protein names and gene symbols. The ratio was calculated as the log {NB10 SIC peak area ÷ NPC SIC peak area}. Values greater than 0 indicate a relative increase in phosphopeptide abundance for each individual phosphopeptide in the NB10 cells, while values less than 0 indicate a relative increase in the NPC cells.(XLSX)  Click here for additional data file
Genes (89): CSNK1E, MASTL, DYRK3, JAK2, RPS6KC1, ABL2, DDR2, MAPK3, FER, STK10, MAP4K4, HIPK1, LYN, CDK2, PIK3R1, WNK1, TK1, FGFR1, PRKD3, MAP4K5, PRKCD, GSK3B, BRAF, PDK1, PRKACB, PKN1, CHEK1, EGFR, MTOR, MARK2, MAPK14, PIK3R2, FGFR3, PHKB, PRKCB, GSK3A, CDK1, TRIO, PAK1, RET, PRKAR2A, RPS6KA3, ROR2, MAPK1, ZHX2, PRKAR2B, PI4K2A, CSNK1G3, MAPK12, EPHB3, BRD3, PRP4K, MAP2K2, PAK4, CAMK4, BRD4, PRKAB1, CDK16, CDK5, PAK2, BRSK2, CDK12, ULK1, NME2, BAZ1B, LCK, ILK, AAK1, DYRK1A, FYN, EPHA2, DCLK1, CDKN1B, TNIK, CDK13, FGFR2, CAMKK1, DDR1, CDK11B, EPHA7, DCLK2, MAP3K1, MAP3K7, RPS6KB1, HIPK3, PI4KB, TGFBR2, ARAF, MAP3K3

Column: pone.0082513.s004.xlsx-Sheet1-Unnamed_1
Caption: in abundance in NB10 relative to NPC from the IAP analysis is shown in **Table S3**  Highly abundant tyrosine phosphopeptides in NB10 relative to NPC cells. Tyrosine phosphopeptides with the greatest differential in abundance in NB10 relative to NPC as determined from the IAP analysis. The ratio was calculated as the log {NB10 SIC peak area ÷ NPC SIC peak area}. (XLSX)  Click here for additional data file
Genes (48): CD46, PPP1CB, EPHA2, HNRNPM, RPL35A, F2R, EIF3C, ANTXR1, TNS2, SCARF2, RBMX, JUP, PLD3, CDK1, ANKRD26, RET, CDK5, H2BC11, ESYT1, ADAM9, SRCIN1, SDC2, DDR2, CTNND1, NDUFB10, TMIGD2, VIM, UNK, TLN2, MYH10, FGFR2, JAK2, MAP4K5, CNNM3, CDK2, RAB8A, PCDH1, APP, PRKCD, SPRED2, SH2D3C, SHC3, MPZL1, LYN, TXNRD1, CCDC88A, GSK3B, MAPK12
